Paper: PMC11345674 (part 2 of 5)
Gene lists read by software from the paper's tables and supplementary files (Rummagene). Names were converted to human gene symbols, whatever the organism studied; row order is not kept.

Column: crc-23-0493_supplementary_table_5_suppst5.pdf-88-Unnamed_0; crc-23-0493_supplementary_table_5_suppst5.pdf-89-Unnamed_0
Genes (67): ABCA2, ABHD17B, AK1, AKNA, APBA1, ATE1, ATRNL1, BAG1, C5, CA9, CDC37L1, CDH23, CREB3, CUBN, DDX50, DNM1, DNMBP, DOCK8, DVL1, ECM2, EDF1, EIF3A, ELAVL2, ENG, ERLIN1, EXOSC3, FUBP3, GATA3, GLIS3, HPS1, KANK1, KDM4C, LHX6, MAPK8, MPDZ, NCS1, NPDC1, NSMCE4A, PALD1, PDLIM1, PHYH, PIP5K1B, PLEKHA1, PLGRKT, PTGR1, RAB11FIP2, RAPGEF1, RASSF4, RGP1, RIC1, RIGI, RLN1, RLN2, SEC23IP, SETX, SHB, SPOCK2, SUSD1, TBC1D13, TESK1, TLE4, TNFSF8, TRDMT1, UBE2R2, UNC5B, VSIR, ZFAND5

Column: crc-23-0493_supplementary_table_5_suppst5.pdf-90-Unnamed_0; crc-23-0493_supplementary_table_5_suppst5.pdf-91-Unnamed_0
Genes (65): ACBD5, ACTA2, ANKRD26, ARHGAP21, BCCIP, BMPR1A, CASC3, CCDC6, CCNY, CCSER2, CPEB3, CUEDC2, CUL2, DNAJC12, EDRF1, FBXL15, FBXL20, FBXW4, GBF1, GIT1, GLRX3, GTPBP4, KAZALD1, KRT23, LARP4B, LGI1, LHPP, LIPA, LZTS2, MAP3K8, MICU1, MINPP1, MTPAP, NEURL1, NPM3, NUFIP2, PBLD, PITRM1, PPIF, PPP3CB, PSMD3, RAD51C, RAPGEFL1, RGS9, RNF43, RPL19, RPL28, RUNDC3A, SFXN3, SH3PXD2A, SHOC2, SMC3, SORCS1, SUFU, TASOR2, TBC1D12, TFAM, TNKS2, TSPAN14, TWNK, UBE2S, UBTF, WNT3, XPNPEP1, ZMIZ1

Column: crc-23-0493_supplementary_table_5_suppst5.pdf-92-Unnamed_0; crc-23-0493_supplementary_table_5_suppst5.pdf-93-Unnamed_0
Genes (64): ABI3, AKAP10, B9D1, BLMH, C17orf75, C1QBP, CAMTA2, CBX1, CCDC47, CCL2, CDK5RAP3, CHRNE, CNTNAP1, COL1A1, CPD, CYTH1, DDX5, DHX40, DHX58, DLX4, DRG2, ENO3, EZH1, FTSJ3, GALK1, GOSR1, GOSR2, HOXB6, HSD17B1, ICAM2, INTS2, KAT2A, KPNB1, KRT32, LGALS3BP, LRRC59, MED13, MED31, MLX, MRPL27, MTMR4, NAGLU, NUP88, PEX12, PFN1, PIGL, PNPO, PPP1R9B, PSMD11, RAB5C, RAI1, RECQL5, RND2, RNF167, RPS6KB1, SGCA, SLC25A11, SLC6A4, SMARCD2, SYNGR2, TRIM37, TUBD1, UTP6, VAT1

Column: crc-23-0493_supplementary_table_5_suppst5.pdf-94-Unnamed_0; crc-23-0493_supplementary_table_5_suppst5.pdf-95-Unnamed_0
Genes (66): AADAT, ABCC3, ALDOC, AREG, CACNG1, CDR2L, CHIC2, CLCN3, CPE, CRACD, DCUN1D4, DHRS7B, DPH1, DUSP3, EFNB3, EFTUD2, ELF2, FOXN1, FRG1, GAB1, GABRA4, GALNT7, GAR1, GNRHR, GRPEL1, HDAC5, HLF, IFT20, INPP4B, KLHL2, LAMTOR3, LUC7L3, MANBA, MAP2K6, MAPK10, MMD, MPP2, MYH3, NAT9, NDUFC1, NFKB1, NHERF1, NMU, NOAZFP, OCIAD1, PHF12, PMP22, PRKAR1A, RAB34, RANGRF, RPL34, SLAIN2, SLC16A6, SLC38A12, SMURF2, SUPT6H, TBC1D9, TMEM33, TMEM97, TNFAIP1, UBE2D3, UNC119, USP46, WFS1, WSB1, YWHAE

Column: crc-23-0493_supplementary_table_5_suppst5.pdf-96-Unnamed_0; crc-23-0493_supplementary_table_5_suppst5.pdf-97-Unnamed_0
Genes (67): ANAPC15, ATG2A, BST1, CCDC34, CCDC86, CCND1, CHORDC1, CPT1A, CRTAM, CRYAB, CTSC, DCPS, DDX25, DHX15, DNAJC4, DTX4, EHD1, ELP4, FAM149A, FBXW7, FNBP4, FOLR1, FOXRED1, GLRB, HGFAC, HPX, HSPA8, HTATIP2, JHY, KLF3, KLHL5, KMT5B, LPXN, LRP2BP, MTCH2, NCAPG, NEIL3, NRXN2, NSD2, OSBP, PPARGC1A, PPP6R3, PRPF19, PUS3, RAPGEF2, SC5D, SEPSECS, SH3D19, SIAE, SLC2A9, SLC75A1, SNX15, SNX25, SOD3, ST3GAL4, STIM2, TBC1D19, TECTA, TMEM109, TRIM2, TRIM3, UFSP2, UGDH, UNC93B1, VWA5A, ZBTB16, ZPR1

Column: crc-23-0493_supplementary_table_5_suppst5.pdf-98-Unnamed_0; crc-23-0493_supplementary_table_5_suppst5.pdf-99-Unnamed_0
Genes (67): ACCS, AIP, AMBRA1, ARHGEF17, ASIC1, BIN2, BIRC2, C11orf58, CAMKK2, CAPRIN2, CARS1, CBL, CD69, CD81, CEP126, CEP164, CHKA, CLEC2B, COMMD9, COQ5, CORO1C, CSRNP2, DDX6, EIF4G2, ELMOD1, EXPH5, FBXO3, FOLR3, GALNT18, GTF2H1, HIPK3, HPS5, IL10RA, IL23A, KCTD10, KIAA1549L, MADD, MDK, MLEC, MVK, NAA40, NDUFS8, NECTIN1, NUP98, P3H3, PANX1, PDHX, PITPNM1, POU2AF1, PPFIBP1, PRDM4, PRPF40B, PSMD9, PTPMT1, RNF141, RPS13, SELPLG, SLC11A2, SLC15A3, SLC1A2, SLC35F2, SLC67A1, SOX6, TCIRG1, UBE4A, UPK2, VWF

Column: crc-23-0493_supplementary_table_5_suppst5.pdf-100-Unnamed_0; crc-23-0493_supplementary_table_5_suppst5.pdf-101-Unnamed_0
Genes (67): ACAD10, ACSS3, ADGRD1, AKAP3, ALDH2, ARHGDIB, ARPC3, ART4, ATP5F1B, BCL7A, CAND1, CDK2AP1, CDKN1B, CNOT2, COPZ1, CPSF6, CREBL2, CYP27B1, DDX55, DUSP16, EIF2B1, ELK3, ENDOU, FOXM1, FZD10, GPN3, GPRC5D, GTF2H3, ITFG2, KRT18, LIN7A, LTA4H, LTBR, MAGOHB, MANSC1, METAP2, MGP, MYL2, NAA25, NUP107, OAS2, OAS3, OGFOD2, PARP11, PPM1H, PRR4, PTGES3, RAB5B, RAD51AP1, RASAL1, RFC5, RSRC2, SAXO6, SCNN1A, SH2B3, SLC38A1, SLC6A12, SPRING1, STX2, SYT10, TBC1D30, TIMELESS, TNS2, TRPV4, VDR, VPS29, WNT5B

Column: crc-23-0493_supplementary_table_5_suppst5.pdf-102-Unnamed_0; crc-23-0493_supplementary_table_5_suppst5.pdf-103-Unnamed_0
Genes (66): ACRBP, ADTRP, ASF1A, ATN1, BLTP3A, BTN3A3, C12orf57, C2CD5, CDCA3, CEP85L, CHD4, CHPT1, CMAS, COL12A1, COPS7A, COX6A1, DSE, ENO2, FAM184A, FGFR1OP2, FRK, GABRR2, GAPDH, GCNT2, GNB3, GNPTAB, GOLT1B, HCFC2, HDDC2, HINT3, ING4, KRR1, LDHB, LPCAT3, MAK, MAN1A1, MCM9, MRPL51, NCOA7, NEDD9, NOP2, NT5DC3, PAK1IP1, PHC1, PRKAB1, PTPN6, RAB35, RIC8B, RIPOR2, RNGTT, RSPH4A, RWDD1, SASH1, SERINC1, SLCO1B3, SMIM8, SPSB2, SRSF9, ST8SIA1, SUDS3, TDP2, TMEM14C, TPD52L1, TPI1, USP5, UST

Column: crc-23-0493_supplementary_table_5_suppst5.pdf-104-Unnamed_0; crc-23-0493_supplementary_table_5_suppst5.pdf-105-Unnamed_0
Genes (65): ACOT13, ADGRG6, ALDH5A1, ARFGEF3, ASCC3, B3GAT2, BACH2, BAG2, BMP5, C6orf62, CAP2, CCNC, CD83, CILK1, CRYBG1, E2F3, EPM2A, EYA4, FANCE, FBXL4, FBXO5, FBXO9, FIG4, GMNN, GPLD1, GPR63, HBS1L, HDGFL1, HECA, KCTD20, MAPK14, MCM3, MDGA1, MDN1, MED23, MRPL18, MTRF1L, OPRM1, PERP, PEX7, PHACTR1, PHACTR2, PHF1, POPDC1, PPARD, PTP4A1, RAB23, RBM24, RNF8, RPS12, SAYSD1, SLC16A10, SLC22A2, SLC39A7, SMAP1, SNX3, SOD2, SRSF3, STK38, TREML2, TRIM38, ULBP1, WASF1, ZBTB24, ZNF451

Column: crc-23-0493_supplementary_table_5_suppst5.pdf-106-Unnamed_0; crc-23-0493_supplementary_table_5_suppst5.pdf-107-Unnamed_0
Genes (67): APBB3, BICRAL, BRD8, BTN2A1, BYSL, C7, CCN6, CCND3, CDC50A, CEP72, CERT1, CLIC5, COX7A2, CUL9, CUTA, DAP, DNPH1, DUSP22, ENPP5, ERBIN, EXOC2, FAF2, FAM120B, FBRSL1, GHR, GMDS, GUCA1B, HAND1, HARS2, HBEGF, HMGCR, HMGCS1, HSPA9, IK, KIF20A, LAMA4, LOX, MAN2A1, MDFI, MEP1A, MRPL2, MRPS27, MRPS30, NNT, NUDT12, PCDHB2, PDE10A, PFDN1, PPP2R5D, PRP4K, PRSS16, PTK7, QKI, SEMA5A, SENP6, SLC29A1, SLC4A9, SMOC2, SPARC, SRF, TBP, TENT4A, TENT5A, TFEB, TMCO6, TTK, VEGFA

Column: crc-23-0493_supplementary_table_5_suppst5.pdf-108-Unnamed_0; crc-23-0493_supplementary_table_5_suppst5.pdf-109-Unnamed_0
Genes (66): ARB2A, ARRDC3, ARSB, ATP6V0E1, BNIP1, BRIX1, C5orf15, C9, CCNG1, CLINT1, CLK4, CNOT6, CSNK1A1, DPYSL3, DROSHA, ERGIC1, FGF1, GNPDA1, GOLPH3, HAVCR1, HMGXB3, IL5, ITK, LIFR, LMNB1, LNPEP, MACROH2A1, MSH3, NR3C1, NUP155, PCDH12, PCDHB15, PCDHB3, PCDHB5, PCDHB6, PCDHB7, PDE4D, PDE8B, PDGFRB, POLR3G, PPP2CA, PPWD1, PRLR, RAD1, RAD50, RARS1, RASGRF2, RNF130, SEC24A, SKP1, SLC12A7, SLC27A6, SMAD5, ST8SIA4, STC2, SUB1, TARS1, TCERG1, THBS4, THG1L, TRAPPC13, TRIM23, TTC1, TTC33, TXNDC15, WWC1

Column: crc-23-0493_supplementary_table_5_suppst5.pdf-110-Unnamed_0; crc-23-0493_supplementary_table_5_suppst5.pdf-111-Unnamed_0
Genes (66): ACAP2, ACTR8, AMOTL2, ARMC8, ATP6V1A, BBX, BCHE, BCL6, C3orf52, CBLB, CD86, CEP15, CEP70, CLDN16, COL7A1, CPEB4, CRBN, CYB561D2, DBN1, DRC9, ECT2, EHHADH, FAM162A, FGF12, FRMD4B, FXR1, GBE1, GNAI2, GNB4, GRK7, HES1, HHLA2, HRH2, HYAL1, IFT57, KAT2B, KPNA1, NCBP2, NIT2, NPHP3, NPRL2, OGG1, PCCB, PDCD10, PFKFB4, PLXNA1, PRKAR2A, RNF7, RPL24, SELENOK, SLC25A36, SLC41A3, SMC4, SNX4, TBCCD1, TFDP2, TFG, TIMMDC1, TUSC2, UBE3A, UMPS, UNC5A, USP4, WNT5A, XRN1, ZNF346

Column: crc-23-0493_supplementary_table_5_suppst5.pdf-112-Unnamed_0; crc-23-0493_supplementary_table_5_suppst5.pdf-113-Unnamed_0
Genes (67): ABCC5, ABHD14B, ABTB1, ACTR1B, ACTR3, ACVR1, ACVR2B, ARHGEF26, CCL20, CENPA, CFAP92, CISH, CLCN2, COMMD2, CSPG5, DGUOK, DNAH1, DNAJC27, EEF1B2, EIF1B, EIF4G1, EPB41L5, FAHD2A, FOXP1, GORASP1, GPD2, HEMK1, IL1A, INO80D, KANSL3, KCNIP3, KLHL18, KLHL24, LMAN2L, MAPKAPK3, MOB1A, MPV17, MRPL3, NEK11, NEK4, NKTR, NUCLEOLIN, OTOF, PEX5L, PIKFYVE, PLSCR4, PODXL2, RRP9, RTKN, SCAP, SF3B6, SLC30A3, SLC35F5, SLC4A3, SPCS1, SSR3, STAM2, STEAP3, TANC1, TFCP2L1, TNNC1, TP53I3, TTL, UPK1B, VIPR1, WDR48, ZBTB47

Column: crc-23-0493_supplementary_table_5_suppst5.pdf-114-Unnamed_0; crc-23-0493_supplementary_table_5_suppst5.pdf-115-Unnamed_0
Genes (67): APC2, ASB3, AUP1, CCDC88A, CCT4, CHST10, CLIP4, COQ10B, DNAH6, DOK1, EFEMP1, EFHD1, EHBP1, EIF2B4, ELMOD3, EVA1A, FANCL, FN1, FNDC4, GALNT3, GCA, GGCX, GLS, GRB14, GTF3C2, HSPE1, HTRA2, IFIH1, IGFBP2, IGFBP5, INO80B, ITGB6, KDM3A, LANCL1, LOXL3, MOB4, MOGS, MRPL19, NDUFS7, NEU2, NRBP1, OTX1, PAPOLG, PCGF1, PCSK4, PDCL3, PDE1A, PECR, PLCD4, POLE4, PPM1G, PSMD14, REEP6, RPS15, RTN4, SF3B1, SNX17, SPTBN1, ST3GAL5, STAT1, TACR1, TLX2, TTC31, TXNDC9, UNC50, USP34, WDR75

Column: crc-23-0493_supplementary_table_5_suppst5.pdf-116-Unnamed_0; crc-23-0493_supplementary_table_5_suppst5.pdf-117-Unnamed_0
Genes (66): AAK1, ABCB6, ARID3A, ATF2, ATP6V1B1, BIRC6, C2orf42, CEBPZ, CHMP3, CNPPD1, COX7A2L, DARS1, DCAF17, DLX2, EPAS1, EPHA4, FHL2, GORASP2, HDLBP, HPCAL1, ID2, IL18R1, IL1R1, IL1R2, IL33R, IL36R, KYNU, MLPH, MSH6, NFE2L2, NOL10, ODC1, ORC2, ORC4, PASK, PCYOX1, PLCL1, PLEKHA3, PLEKHB2, PNO1, PPP1R7, PRKD3, QPCT, RAB3GAP1, RMDN2, RND3, SDC1, SLC1A4, SLC25A12, SLC9A2, SPR, SRSF7, STK16, STK25, STRN, SUMO1, TAF1B, THADA, TIA1, TPO, TRAK2, UXS1, VAX2, WIPF1, WNT6, ZNF142

Column: crc-23-0493_supplementary_table_5_suppst5.pdf-118-Unnamed_0; crc-23-0493_supplementary_table_5_suppst5.pdf-119-Unnamed_0
Genes (66): ALMS1, AMPD2, ANGPTL1, ARHGEF2, ASH1L, ATP5PB, BCL9, C1orf21, CACYBP, CAPZA1, CEP104, CHD5, DHCR24, DLGAP3, DNAJC16, DNAJC6, DOCK7, EDEM3, ELAPOR1, ERRFI1, FAM20B, FARSB, FBXO2, FBXO6, GON4L, HDAC1, ICMT, IVNS1ABP, KCNC4, KIAA2013, LAMTOR2, LEPR, LRRC42, MAD2L2, MARK1, MECR, MEF2D, MFN2, MIIP, MORN1, MRPL37, OPRD1, PAPPA2, PARD3B, PARK7, PHF13, PRG4, QSOX1, RALGPS2, RAP1A, RHOU, RNF19B, RPL22, S100PBP, SCAMP3, SCP2, SFPQ, SRM, SRSF4, STXBP3, SWT1, TCEANC2, TMEM59, TRIM62, WDR77, WRAP73

Column: crc-23-0493_supplementary_table_5_suppst5.pdf-120-Unnamed_0; crc-23-0493_supplementary_table_5_suppst5.pdf-121-Unnamed_0
Genes (66): ACADM, ACTL8, ADGRL2, ADPRS, AGMAT, AIRIM, AKT3, BCAS2, BMP8B, CD48, CD58, CFHR3, CRYZ, CTBS, CTH, ETV3, EXOC8, GADD45A, GNPAT, HPCAL4, KCNQ4, KDM5B, KIF21B, KMO, LGALS8, MAP7D1, MFAP2, MRPS15, MTR, MYCL, NCF2, NID1, NR5A2, OLFML3, OSCP1, PADI2, PHTF1, PLA2G4A, PLEKHM2, PRAMEF12, PRDM2, RGS2, RGS4, RIMS3, RLF, RO60, RPE65, RPF1, RRAGC, SDHB, SIPA1L2, SLC35D1, SMG7, SRSF11, TFAP2E, TMEM9, TNNI3K, TSNAX, TTF2, UAP1, UCHL5, WARS2, WLS, ZBTB17, ZNF684, ZP4

Column: crc-23-0493_supplementary_table_5_suppst5.pdf-122-Unnamed_0; crc-23-0493_supplementary_table_5_suppst5.pdf-123-Unnamed_0
Genes (66): ABCD3, AKR1A1, APH1A, ARTN, ATP6V0B, B4GALT2, BLZF1, CCDC181, CD46, CDC20, CDK18, CNN3, CR2, DARS2, DHDDS, DPH5, DR1, EBNA1BP2, ECE1, ERI3, F3, FAAH, GALE, GBP1, GBP3, GPHRA, HMGCL, HSD11B1, ID3, IPO13, IRF6, KIF17, KLHL12, MAN1C1, MPL, MTFR1L, NEK2, NSUN4, P3H1, PIK3R3, PLA2G2D, PRDX1, PRDX6, PRPF3, PRRC2C, PTBP2, PTCH2, RAB29, RBBP5, RCAN3, RCOR3, RPS6KA1, RSRP1, SERPINC1, SLC19A2, SLC2A1, SLC35A3, SSX2IP, STMN1, SYF2, TMED5, TNFSF4, TSPAN1, UTP25, VAMP4, ZNHIT6

Column: crc-23-0493_supplementary_table_5_suppst5.pdf-124-Unnamed_0; crc-23-0493_supplementary_table_5_suppst5.pdf-125-Unnamed_0
Genes (66): AKAP7, ALDH8A1, ANKRD13C, ARID1A, ATF6, ATP10B, B4GALT6, C1orf54, CAMSAP2, CASP8AP2, CCN2, CENPF, CHRNB4, CNR1, COLEC11, CREB1, CTSD, DDX59, DNAI7, ELOVL4, ESYT2, FASTKD2, FBXL5, FBXO30, FILIP1, HMGN3, IFT46, IRAG2, KIF14, KLF7, KMT2A, KPTN, MED28, MESD, MREG, MUC5B, MYB, NENF, NRP2, NSL1, OSBPL9, PHF3, PLAGL1, PMFBP1, POLR1G, PPP1R8, PROX1, RAB32, RCN2, RNF146, RPA2, RPS25, SGIP1, SGK1, SLC16A7, SLC8A2, SPCS2, STAG1, STK11, STX12, TNFAIP3, TNNT2, TXNDC12, UBE3D, USP35, ZC2HC1B

Column: crc-23-0493_supplementary_table_5_suppst5.pdf-126-Unnamed_0; crc-23-0493_supplementary_table_5_suppst5.pdf-127-Unnamed_0
Genes (66): ABCG2, ABITRAM, ARMC2, BSPRY, C1orf198, CCDC92, CCND2, CCNI, CNTRL, CPSF3, CTNNAL1, CYP20A1, DCLRE1B, DNAH7, DYNC2I2, EEF2KMT, ELL2, FBXW2, FKBP15, FOXO3, GDA, GLE1, GTF3C3, HDHD3, HEATR1, HS1BP3, ITGB1BP1, KLF12, KLF9, LDAH, MFSD1, MYL12B, NDUFA8, NDUFB3, NEK6, PCDH17, PHF19, PIGZ, PKD2, PPL, PPP6C, PTBP3, PTPA, RAB14, RAB3GAP2, RAD23B, RARRES1, RBM18, RPN2, RXYLT1, SATB2, SENP5, SET, SPP1, STBD1, TGIF2, TJP2, TRIM32, TRIM67, TRPM6, UBE2B, UBN1, UCHL3, VAMP8, WDR35, ZNF430

Column: crc-23-0493_supplementary_table_5_suppst5.pdf-128-Unnamed_0; crc-23-0493_supplementary_table_5_suppst5.pdf-129-Unnamed_0
Genes (67): ABCD4, ACOT2, ACYP1, AFTPH, ALDH6A1, ALG2, AREL1, ATAD2B, ATL2, BBOF1, BCL11A, C19orf25, COQ6, CRIPT, CSF3R, DCAF4, DENND1A, DLST, DNAL1, DNMT3A, EIF2B2, ELOVL3, EPCAM, ESRRB, FCF1, FKBP1B, FLVCR2, GALNT12, GPR75, HSDL2, IDE, IFI27L2, IFIT3, IFT43, INVS, IRF2BPL, KDSR, KLHL29, LGALSL, LTBP2, MAPKAP1, MLH3, NEK9, NPC2, NR4A3, NRDE2, OGFRL1, ONECUT2, PGF, PPP4R4, RBM25, RHOQ, SLC17A5, SLF2, SLIRP, SUPT7L, TGFB3, TMEM214, TSLIG3A, TTLL5, VPS4B, YIPF4, YLPM1, YPEL5, ZBTB45, ZC2HC1C, ZNF410

Column: crc-23-0493_supplementary_table_5_suppst5.pdf-130-Unnamed_0; crc-23-0493_supplementary_table_5_suppst5.pdf-131-Unnamed_0
Genes (66): ACAT2, ARAP3, ARMH3, AVPI1, C10orf88, C10orf95, CAAP1, CCDC77, CD274, CENPL, CFAP58, CNNM1, CUTC, CYSTM1, DENND10, DUSP1, ENY2, EPC1, EQTN, GNA13, GORAB, GOT1, GPAM, GRIA2, HELLS, HOXB3, IFIT2, INSL4, KANSL1, KCNIP2, KIAA1217, LRP11, MASTL, MOB3B, MRPS14, MSANTD2, MSX2, MTHFD1L, MXI1, MYCT1, NUDCD1, NUP43, PANK3, PCDHB14, PCMT1, PDZD11, PLEKHG1, PLXDC2, PPP1R3C, PYROXD2, RCL1, SEC16B, SLC10A7, SLC25A2, SMNDC1, SNX19, TAF12, TCP1, TCTN3, TEK, TEX11, TNFSF18, TNN, TP53AIP1, WDR11, WDR55

Column: crc-23-0493_supplementary_table_5_suppst5.pdf-132-Unnamed_0; crc-23-0493_supplementary_table_5_suppst5.pdf-133-Unnamed_0
Genes (64): ABCC11, AKAP1, ALG5, APAF1, CLU, COIL, COPS5, CRISPLD1, DNAJC15, DUSP4, EGR1, ELF1, ENOX1, EPHX2, ETF1, EXOSC8, FAM117A, FAM53C, GLT8D2, HSPH1, KBTBD7, KDM3B, LRAT, LYPLA1, MND1, MTERF2, MTRF1, NCAPH, NFYB, NR2C1, PAIP2, PDLIM2, PLS1, PPP3CC, PROSER1, PTK2B, RDH10, RNF170, SCPEP1, SERP1, SIL1, SLC35B1, SMAD9, SOCS2, SOHLH2, SORBS3, SPOP, TARDBP, TBX4, TEX14, TGFBI, TMEM131L, TMPO, TNFRSF10B, TNFRSF8, TRIM25, TRIM6, UBIAD1, UFM1, UTP20, WASHC3, WBP4, ZFP30, ZNF706

Column: crc-23-0493_supplementary_table_5_suppst5.pdf-134-Unnamed_0; crc-23-0493_supplementary_table_5_suppst5.pdf-135-Unnamed_0
Genes (66): ACVR2A, ADCY7, ADGRB2, B4GALT4, BCL2L14, CAT, CCR2, CCRL2, CEP89, CLCC1, CPXM2, CRY2, CSMD2, CSTA, CXCR4, DEPDC7, DESI2, DPPA4, ECHDC2, FYTTD1, GJA3, GJB6, GPSM2, GTF3A, HPCA, KHDRBS1, KIF18A, LHX4, LIAS, LRIF1, MAPK8IP1, MTERF4, MTIF3, NAA50, OCRL, PDS5A, PEX16, PIK3CA, PILRB, PLBD1, POLK, POLR3GL, POPDC2, PSPC1, PYROXD1, QTMAN, RASL11A, RNF2, RPL21, SEC22A, TAS2R10, TBC1D15, TENT4B, TMEM39B, TMEM54, TNFSF10, TRMT1L, UBL3, ZCCHC17, ZMYM2, ZNF211, ZNF549, ZNF639, ZRANB3, ZSCAN18, ZSCAN20

Column: crc-23-0493_supplementary_table_5_suppst5.pdf-136-Unnamed_0; crc-23-0493_supplementary_table_5_suppst5.pdf-137-Unnamed_0
Genes (65): ACO1, AKR1D1, ANXA11, ARL4A, BBS9, BICC1, CALD1, CBX3, CCDC18, CCZ1, CD244, CHST3, CISD1, CLTA, COPA, CYREN, DCAF10, DNAI1, EEPD1, EGR2, FKBP9, GLIPR2, HERPUD2, HYCC1, INHBA, KIAA1191, KIAA1549, KLHL7, LAX1, LDB3, LRRC39, LY9, MRM2, MRPS2, NAA60, NT5C3A, ODF2L, PAEP, PHF24, PLAU, PMS2, POLM, PRXL2A, RBBP6, RECK, RPAP2, RPL5, RWDD3, SERAC1, SFTPA1, SHLD2, SLC25A51, SLC66A2, SMU1, SPATA1, SRGN, TAF1L, TRIM24, TRMT13, TWIST1, WIPF3, ZC3H7A, ZMIZ2, ZNF205, ZNF644

Column: crc-23-0493_supplementary_table_5_suppst5.pdf-138-Unnamed_0; crc-23-0493_supplementary_table_5_suppst5.pdf-139-Unnamed_0
Genes (64): ACADS, ACOT9, ADGRE5, ARHGAP9, ATF1, ATG101, ATP7B, ATPAF1, BHLHE41, CCDC91, CDK2, CDKN2C, CENPK, CIT, DDX39A, DDX54, EBPL, ECD, GIPC1, HJURP, HOXC11, HOXC13, HVCN1, IFT81, IKZF4, ITIH5, ITPR2, KBTBD4, LRP1, MED13L, MMP19, MORF4L2, NCKAP1L, NDUFAF4, NECAB1, NFE2, NLN, NR4A1, OPTN, ORMDL2, P4HA1, PDE1B, PFDN5, PKN1, PLP1, PRDX4, RASSF8, RBM19, RNF11, SLC25A16, SMUG1, SPATS2, SPRYD7, SSPN, STIL, TRIR, TSFM, TUBA1B, USP45, VPS26A, WDR83, WWP1, ZC3H13, ZWINT

Column: crc-23-0493_supplementary_table_5_suppst5.pdf-140-Unnamed_0; crc-23-0493_supplementary_table_5_suppst5.pdf-141-Unnamed_0
Genes (64): ACSL3, ACVR1C, AGO2, ARFGEF2, ARHGAP40, ATP5F1E, B9D2, BATF3, BAZ2B, C4BPB, CHD6, CHPF, CKS2, COQ8B, CSE1L, DAW1, DNPEP, EDN3, ENKD1, EXOSC9, FAM124B, FAM199X, FAM209A, G0S2, GDAP1L1, GPR83, INHA, KCNJ2, LPGAT1, MATN4, METTL8, MIMS2, MXD4, NCOA3, NCOA5, NMI, NRK, OBSL1, PARD6B, PFKFB2, PI3, PIGT, PLA2G12A, PLCG1, PREX1, RAB22A, RAB38, RAB9A, RAB9B, RAP2C, SDC4, SEMG2, SLC12A4, SLC12A5, SLC36A1, SLPI, SNX21, SRSF6, TTC21B, TTPAL, VAPB, WFDC3, ZNF831, ZNFX1

Column: crc-23-0493_supplementary_table_5_suppst5.pdf-142-Unnamed_0; crc-23-0493_supplementary_table_5_suppst5.pdf-143-Unnamed_0
Genes (63): AARS2, ABCC10, ATP8A1, BCAS4, BTN2A2, CDH26, DDX27, FASTKD3, GRM4, H1-1, H1-3, H2BC11, IL9R, IQSEC2, KCNK15, KIF20B, LYPD3, MAGEA10, MCEE, MED20, MOCS1, MOCS3, MRS2, MTRR, NAGK, NEURL2, NQO2, OARD1, OR2B6, PACSIN1, PAIP2B, PEPD, PEX6, PMEPA1, POF1B, PSG8, PTGIS, RNF114, RPS10, RRP36, SEMG1, SERPINB6, SIRT5, SNAI1, SNRNP27, SNRPC, STAMBP, STAU1, STX16, TBCC, TP53TG5, TRERF1, UNC5CL, USP22, USP9X, VAMP7, WRNIP1, XG, XPO5, ZBP1, ZNF391, ZNF45, ZNF576

Column: crc-23-0493_supplementary_table_5_suppst5.pdf-144-Unnamed_0; crc-23-0493_supplementary_table_5_suppst5.pdf-145-Unnamed_0
Genes (64): ABCC4, AHNAK, ATXN1, BBS2, BMP4, CDKN1A, CLYBL, CNOT1, COL21A1, CPNE5, DEK, DMAC2L, DNAH8, DOK4, EEF1E1, EFNB2, EMC3, EREG, FAM193A, GLO1, GNMT, GOT2, GPR18, GRK4, HROB, HS3ST3B1, IRF1, KLHDC3, KLHL31, LRRFIP1, MAD2L1BP, MEA1, MT1G, MT2A, MYH2, MYRF, NDUFA1, NRN1, NUP153, OPN5, PHAF1, PIWIL1, PTGER2, RAB17, RAP2A, RIOK1, RNF113A, RPP40, RREB1, RUNX2, SH3TC1, SLC10A2, SLC25A35, SLC35B3, SOX4, SOX9, SSR1, SSUH2, TEKT3, TM9SF2, TMEM255A, TMTC4, TREM1, UPF3B

Column: crc-23-0493_supplementary_table_5_suppst5.pdf-146-Unnamed_0; crc-23-0493_supplementary_table_5_suppst5.pdf-147-Unnamed_0
Genes (65): ALKBH7, ARMC7, ATG4C, C3, CCDC93, CD70, CD93, CENPB, CHCHD5, CLPP, CST8, CSTL1, DDX31, DTD1, EML2, FNDC11, FOSB, GGA3, GNRH2, GPCPD1, GPR108, GTF2F1, GTF3C4, GZF1, IL1B, IL37, INSIG2, MBOAT7, MED1, MIF4GD, MRPS7, MSTO1, NAPB, NKX2-2, NT5C, NUP85, OPA3, OPRL1, PANK2, PAX8, PLGLB2, POLR1B, PPDPF, PPP1R12C, PSD4, PSMF1, PSPN, RBCK1, RPL23, RTN2, SDCBP2, SH2D3A, SLC25A19, SLC25A23, SLC2A4RG, SNRPD2, SRMS, SYMPK, THOC2, TMX4, TNFSF14, TNFSF9, TRIP10, TTF1, VASP

Column: crc-23-0493_supplementary_table_5_suppst5.pdf-148-Unnamed_0; crc-23-0493_supplementary_table_5_suppst5.pdf-149-Unnamed_0
Genes (66): AGO3, AMOT, AP5S1, ARMCX5, BFSP1, BMP2, CAPNS1, CEP250, COX6B1, DSTN, DYNLRB1, EIF2S2, ERGIC3, FAM110A, FFAR1, FFAR2, FLRT3, GDF5, GRPR, HCST, HECTD3, HNRNPR, ID1, IGFLR1, ITPA, KDM5C, KIRREL2, KLC1, LRFN3, LRRN4, MAX, MCF2L, MCM8, MGME1, MKKS, MMP24, MMP24OS, MRPS26, NCLN, NECAB3, NRSN2, OVOL2, PCID2, PDCD2L, PLAGL2, PSMB2, RALY, RBM42, ROMO1, RRBP1, S1PR4, SIRPD, SNRPB, SNRPB2, ST3GAL3, STK35, TBC1D20, TMEM115, TMEM53, TMEM74B, TUBGCP3, UBA2, UROD, XRCC3, ZNF133, ZNF436

Column: crc-23-0493_supplementary_table_5_suppst5.pdf-150-Unnamed_0; crc-23-0493_supplementary_table_5_suppst5.pdf-151-Unnamed_0
Genes (67): ABHD8, AHDC1, AIF1L, ARMCX1, ASL, ATG14, ATP13A4, BCL11B, BCL2L12, BECN1, CANX, CFP, COX7C, CTAG2, DLGAP5, DNAJC8, DYNC2I1, EDN2, ELK1, EMG1, FAM78A, FGD3, FRMD8, GLIS2, HIVEP3, HNRNPH2, HSPA2, IFI6, INTS11, IPPK, IRF3, KTN1, L3HYPDH, MAP2K2, NR1D1, NSRP1, NUP214, PCNX4, PLEKHG3, PPCS, PRDX5, PRMT1, PRR12, PRRG2, PZP, RHOJ, RHOT1, RRAS, SBDS, SCAF1, SGPP1, SIX1, SLC10A3, SSX1, STAT5A, THRA, TIMM17B, TIMM8A, TRAF2, TRAP1, TRMT5, UXT, WNK4, ZBTB1, ZC4H2, ZNF384, ZNF484

Column: crc-23-0493_supplementary_table_5_suppst5.pdf-152-Unnamed_0; crc-23-0493_supplementary_table_5_suppst5.pdf-153-Unnamed_0
Genes (65): AAMP, ADGRE2, AKAP9, AUNIP, BEST3, CHTF18, CRYGN, DYRK2, ECHS1, EMC1, EMC6, EPS15L1, FBXL12, FBXL16, FGFRL1, GFER, GNAI1, GNG11, GNGT1, HELB, HIP1, HP1BP3, IDUA, KDM4B, KLF2, LRRC61, MACF1, METTL16, METTL25, MTERF1, OR7C1, PEX1, PIN1, PKMYT1, PLAAT1, PNKD, POR, PTPN12, PTPRB, RAB3IP, RAP1B, RNF6, SEM1, SIN3B, SLC35E1, SMARCA4, STEAP4, STYXL1, SYNGR3, TAS2R3, TAS2R4, TAS2R5, TICAM1, TMEM175, TNFRSF19, TRPV5, TSPAN8, TUBA4A, UBR4, UQCR11, VIL1, WDR24, WFIKKN1, YEATS4, ZNF835

Column: crc-23-0493_supplementary_table_5_suppst5.pdf-154-Unnamed_0; crc-23-0493_supplementary_table_5_suppst5.pdf-155-Unnamed_0
Genes (64): A4GALT, ADM2, ADORA2A, APOBEC3A, APOBEC3F, APOL2, APOL3, ASPHD2, ATF4, ATP6V1F, BAIAP2L2, C22orf23, CALU, CASD1, CCDC136, CDC42EP1, CDHR3, CHN1, CPA4, DGCR6L, DGCR8, DNAJB9, DOCK4, EMC4, FLNC, FOXP2, GNAZ, IFT22, IRF5, KDR, KLHDC10, KRT17, LIF, LRRC17, MGAT3, MKLN1, MPST, MRPS12, MTX2, MYO1B, NDUFA5, PAICS, PDE11A, PODXL, POT1, PPAT, PRKRIP1, RAC2, RASL11B, RBM48, RIBC2, RNF112, SDF2L1, SGCE, SPECC1, SRD5A3, STRIP2, TPST2, TST, TUBGCP6, VGF, YWHAH, ZFP36, ZNF780B

Column: crc-23-0493_supplementary_table_5_suppst5.pdf-156-Unnamed_0; crc-23-0493_supplementary_table_5_suppst5.pdf-157-Unnamed_0
Genes (66): ACKR4, ALDH1A2, ANAPC13, AP1M2, ARHGAP22, ARPP19, ATP1B2, BBOX1, CALML4, CCDC32, CCNT1, CDKN2D, CGNL1, CHAC1, CLN6, COPB1, DCTD, DLL4, DNAAF11, DUT, E2F8, EIF2AK4, FXR2, GAD1, HAT1, HERC2, ICE2, ILF3, INO80, IVD, KIF1C, KLK10, KLK14, KNSTRN, KRI1, LOXL1, MBD4, MINDY2, MPDU1, MTUS1, MYO5C, ORMDL1, OSGEPL1, PALLD, PHF20L1, PIMREG, PLD2, PSMA1, PSMG2, PUS7L, RPAIN, SERGEF, SHBG, SIGLEC9, SLC44A2, SNRPN, SOX15, SPCS3, SUMF2, THAP10, TMOD2, TPH1, TTBK2, TWSG1, TXNDC17, VPS13C

Column: crc-23-0493_supplementary_table_5_suppst5.pdf-158-Unnamed_0; crc-23-0493_supplementary_table_5_suppst5.pdf-159-Unnamed_0
Genes (67): ABHD17A, ADCY4, AJUBA, APOC1, APOE, ARHGEF6, ASH2L, BCL2L2, CDC16, CDH15, CDKN1C, CDO1, CHRNA10, DAD1, DOCK6, DOHH, DTD2, EAPP, ECSIT, EGLN3, ELOF1, EPB41L4A, ERMARD, FGF13, GADD45G, GAMT, GDPD2, GNL3L, HEATR5A, ITFG1, KLF16, KLK8, LDLR, LRCH2, MAP7D3, MAU2, MIS18BP1, MOSPD2, NALF2, NECTIN2, NEDD8, NGDN, NRL, NXNL2, PARP2, PGAP6, PHF10, PRKCSH, PUDP, QRICH2, RAB2B, REEP5, RHBDF2, RIPK3, RNASE1, SAT1, SEC14L1, SGO1, SH3BP4, SNX6, STARD8, SYT5, TEP1, THEM6, TNNI3, TOMM40, TTI2

Column: crc-23-0493_supplementary_table_5_suppst5.pdf-160-Unnamed_0; crc-23-0493_supplementary_table_5_suppst5.pdf-161-Unnamed_0
Genes (62): ACE2, ACTN4, AFDN, ARPC1B, ATP8B3, ATXN10, BST2, CAMSAP1, COL5A1, COLGALT1, CRB3, DDA1, DPP6, EPO, FCHO1, GDF15, GTPBP3, HELZ2, HRC, IQCN, JUND, KIF1A, KLHDC7B, LSP1, MAP1S, MLLT1, MNX1, MRPL34, MTRES1, NCAN, NDUFA10, NSUN5, OLFM1, PAK4, PGLS, PGPEP1, PNPLA7, PXDN, QRSL1, RPL36, RSPH3, RTN4IP1, SAFB2, SAMD10, SLC27A1, SNX9, SSBP4, STK33, TNNI2, TNNT3, TRPM4, TSLIG3C, TUBGCP2, TULP4, UBAC1, UNC13A, USHBP1, XPO7, ZBTB46, ZNF337, ZNF557, ZSWIM6

Column: crc-23-0493_supplementary_table_5_suppst5.pdf-162-Unnamed_0; crc-23-0493_supplementary_table_5_suppst5.pdf-163-Unnamed_0
Genes (67): AAR2, ADRM1, AKAP12, ANGPTL6, ARHGEF16, ASS1, ATG4D, ATP5IF1, CASZ1, CCDC62, CEP85, CHMP2A, CLIP1, DKC1, DNMT1, DUSP9, EIF2S3, EIF3G, EPS8L1, EXOSC2, FBP2, HABP4, HIP1R, LAMA5, LATS1, LRP3, LRRC47, MAP3K10, MED18, METTL26, MPP1, MTRFR, NOL11, OSBPL2, PLXNA3, PNCK, POLN, POMT1, PPAN, PPIL4, PRRG1, RBBP8NL, RBM39, RGN, SESN2, SHFL, SLC35D2, SLC6A8, SMPDL3B, SYNE1, TAF4, THEMIS2, TMEM160, TRIM28, TTLL9, UBA1, UBE2M, UBE4B, UCK1, ULBP2, ULBP3, YIPF2, ZC3H4, ZNF236, ZNF317, ZNF331, ZNF426

Column: crc-23-0493_supplementary_table_5_suppst5.pdf-164-Unnamed_0; crc-23-0493_supplementary_table_5_suppst5.pdf-165-Unnamed_0
Genes (66): ABCB7, ACAP3, ACLY, ACSS2, ANKHD1, ANO1, AOC2, AOC3, ARHGEF9, ATP6V1E1, C1QL1, C1orf159, CAP1, CAPN7, CHMP1A, COX4I1, COX7B, DIAPH1, EMC8, EXOC4, F12, FAM194C, GALNT15, GFPT2, GGT7, GINS2, GSE1, HACL1, HAUS8, IDO1, KCNC3, KIF3A, KREMEN2, MGAT1, MRPS25, NAPSA, NDFIP1, NDUFA2, NFATC1, NR1H2, PPFIA1, PPT1, PRR7, PSMC3IP, PSME3, PYY, RAB11FIP4, RBSN, RFTN1, RLIM, RPL27, SH3BGRL, SH3BP5, SLC34A1, SLC6A6, TBC1D5, THOC6, TRAF3, TRAF7, TUBG1, UBE2D2, VPS25, ZNF141, ZNF227, ZNF341, ZNF428

Column: crc-23-0493_supplementary_table_5_suppst5.pdf-166-Unnamed_0; crc-23-0493_supplementary_table_5_suppst5.pdf-167-Unnamed_0
Genes (65): ABHD12B, ACTR10, ARFIP2, BRME1, C19orf12, CC2D1A, CCT6B, CHD1L, CHSY1, DCAF15, DHX30, DNAJB1, EMILIN2, ENOSF1, FAAP24, FBXW9, FCRLA, FMO5, GCH1, HSD17B7, IL13RA1, KHDRBS3, KRT34, LGALS3, LLGL1, LRRC41, LRRC9, MAP1B, MATN3, MCCC2, NINJ1, NPHP4, NUP210, PDHA1, PEX11B, PIAS3, PODNL1, PPARG, PRKAB2, RAF1, RARA, RFX1, RHOXF2, RHPN2, RRP8, RTBDN, SELENOS, SLC6A11, SNRPA1, SPATA6, STARD3, THAP1, TIMM10B, TNS4, TOP2A, TRIM21, TRIM22, TRIM5, WDR44, ZCCHC9, ZNF132, ZNF20, ZNF304, ZSCAN5A, ZSWIM4

Column: crc-23-0493_supplementary_table_5_suppst5.pdf-168-Unnamed_0; crc-23-0493_supplementary_table_5_suppst5.pdf-169-Unnamed_0
Genes (67): ANKEF1, ANKRD17, BTBD3, CARD6, CLUH, COQ3, DLG4, DRC11, EEFSEC, EFR3A, EIF5A, ERAL1, FIGNL1, FLOT2, GPS2, GRSF1, GUCY2D, H3-3B, HHLA1, HSPA12B, ILKAP, IMMT, INPP5K, ITGB4, KDM6B, LANCL2, MATN2, MRPL35, MTSS2, MYBBP1A, NIP7, NXT1, PCBD2, PCED1A, PCNA, PER2, PNISR, POLR3F, POPDC3, PRKAA1, PRMT7, PTCD3, PTPRE, RAMP1, RAN, RAP1GAP2, REEP2, RIDA, RPA1, SCLY, SDF2, SEC61G, SERPINF1, SLC52A1, SNAP25, TBC1D14, TERF2, TMEM128, TRIM47, UBE2G1, UNK, UTP3, VPS13B, VPS4A, WBP2, XAF1, ZRANB2

Column: crc-23-0493_supplementary_table_5_suppst5.pdf-170-Unnamed_0; crc-23-0493_supplementary_table_5_suppst5.pdf-171-Unnamed_0
Genes (66): ACY3, ALDH3B2, ALOX5AP, AP3B1, APCS, ARHGEF11, ATP1A4, ATP8A2, CASP9, CDK8, CHRM3, COG6, CPLANE2, CTNNBL1, DAP3, DCAF8, DCLK1, DCTN4, DMGDH, DPH2, DSTYK, EPSTI1, FBXO44, FCRL2, IGHMBP2, KANK4, KHDC4, LPIN3, MMACHC, MPRIP, MTUS2, MUTYH, MYH10, NASP, NES, OSER1, PATJ, PDE6A, PEMT, PIK3C2B, POMP, PPP1R3D, PTPRA, RAB25, RBM38, RHBG, RIN2, RNF17, SCO1, SERINC3, SLC14A2, SLC41A1, SPART, SYT11, TESMIN, TMCC2, TOE1, TPTE2, TRPC4, USPL1, VSTM2L, WASF3, XPO4, ZBED3, ZMYM5, ZSWIM3

Column: crc-23-0493_supplementary_table_5_suppst5.pdf-172-Unnamed_0; crc-23-0493_supplementary_table_5_suppst5.pdf-173-Unnamed_0
Genes (65): ACTR3B, ADCK2, AGAP3, AMPD3, ATP13A3, BEX2, BMAL1, BTBD2, BTG1, C1QTNF6, CCDC59, CEP20, CNDP2, CSNK1G2, E2F5, EPHB2, GIMAP6, GPALPP1, GSTT2B, HSPBP1, IMPA1, IPO8, IRS4, KMT5C, KRABD3, KRAS, LARGE1, LARS1, LRRCC1, LRRIQ1, MACROD1, MED10, MICAL2, MKRN1, MORC2, MORC4, MYH11, MYO18B, PDZD2, PLAAT2, PLAAT4, POSTN, RFC3, RFXAP, RLIG1, RNF128, RRAS2, RTN3, SACK1F, SBF2, SLC2A11, SLC39A11, SLF1, SPINK5, SRRM1, STARD13, SWAP70, TBC1D8B, TCEAL4, TMEM254, TMTC1, TPT1, VCF1, WDR74, ZNF414

Column: crc-23-0493_supplementary_table_5_suppst5.pdf-174-Unnamed_0; crc-23-0493_supplementary_table_5_suppst5.pdf-175-Unnamed_0
Genes (67): ADAM20, AP4B1, ARF3, ARL8B, BHLHE40, CAMK1, CCNB1, CD101, CD180, CDK7, CEPT1, CNTN6, COX16, CTIF, DGLUCY, DPF2, DPH6, EDEM1, EIF2S1, ELP3, EMC7, ERG28, FKBP11, GNAT2, GSTM3, GSTM5, HMGCS2, HSD17B4, IER3IP1, IRAK2, KATNBL1, KGD4, LAMTOR5, LOXL2, MBD2, MED6, MEIS2, MEN1, MRO, NAPG, NGF, NOTCH2, NUMB, PEBP4, PPHLN1, PRPF38B, PSRC1, PTGFRN, PTPN22, RNF122, SARAF, SORT1, SPIRE1, SYT6, TEX15, THUMPD3, TMEM106C, TRIM45, TRPM1, TSPAN2, TTC9, UNC79, VAV3, VHL, VTCN1, WNT2B, ZFC3H1
